Gene lists read by software from the paper's tables and supplementary files (Rummagene). Names were converted to human gene symbols, whatever the organism studied; row order is not kept.

Genes (888): AAGAB AAMP ABRAXAS2 ACP4 ACSL4 ACVR1B ADD2 ADNP2 ADO AEBP2 AFDN AK2 AKAP6 AKIP1 AKR1A1 ALDH6A1 ALG1 AMACR ANK3 ANKRD11 ANKRD50 ANP32A ANTXR2 ANXA5 AOC2 AP1G1 AP1S2 AP2B1 AP3M1 APH1A APOC1 ARAF ARFGAP3 ARHGAP1 ARHGEF39 ARID1A ARID1B ARID2 ARID5B ARPC5 ARPP19 ASH1L ASXL1 ATF1 ATF5 ATG9A ATMIN ATN1 ATOH8 ATP2B1 ATP2C1 ATP5IF1 AUH AZIN1 BAHCC1 BAZ1B BCAP29 BCL2L11 BCL9 BICD1 BIRC5 BLTP1 BLZF1 BMP2K BOD1 BPTF BRMS1 BRWD1 BTN3A3 C1orf56 C4orf46 C6orf141 CA1 CACYBP CALCOCO2 CALML4 CAMK2N1 CAMKK1 CARHSP1 CASK CASP8AP2 CAVIN1 CBFB CBL CC2D2A CCAR1 CCAR2 CCDC50 CCN1 CCNC CCNE2 CCNF CCNG2 CCNL1 CD276 CD3D CD53 CD83 CDC14B CDC23 CDC25A CDC42BPA CDC42EP3 CDC42EP4 CDC73 CDCA5 CDCA7 CDH10 CDH26 CDK12 CDK4 CDK5R1 CDK6 CDK9 CDKAL1 CEBPZ CECR2 CEP55 CEP57L1 CEP70 CERK CERS5 CERS6 CFAP418 CFL2 CHD9 CHEK1 CHKB CHMP1B CHST11 CHST12 CIB2 CIZ1 CKS1B CLASP2 CLEC4M CLN3 CLPX CMIP CMPK1 CNIH4 CNKSR3 CNNM3 CNOT6 COA8 COL1A2 COL20A1 COL4A1 COL4A2 COL6A5 COLGALT1 COMMD10 COPS7B COX16 COX6C CPEB2 CPPED1 CPSF6 CREB3L2 CRKL CROT CSK CSMD2 CSNK1A1 CSPP1 CTDSP1 CTDSP2 CTDSPL CTSB CTSC CTSH CTSK CWF19L1 CXCL12 CXCL8 CYB5B CYLC1 CYP2A6 CYREN CYRIB DBF4B DCAF5 DCAF8 DCTN5 DDX10 DDX11 DDX5 DENND1A DERA DGKD DGKZ DHRS13 DHRS3 DHX37 DHX9 DIPK1A DLX4 DNAH1 DNASE1L3 DNM1L DOCK9 DOK7 DTX2 DUSP7 DYNLRB1 DZIP3 E2F3 E2F5 EBF3 ECHDC3 EEA1 EFHD2 EID2 EIF3M EIF4ENIF1 ELAPOR1 ELAVL1 ELK3 ELK4 ELL3 ELP1 ELP4 EMC1 EMD ENC1 ENTPD4 ENY2 EPAS1 EPB41L4B EPCAM EPHB6 ERCC5 ERLIN1 ETV5 EXOSC6 FAIM FAM111A FAM117B FAM120AOS FAM13C FAM162A FAM178B FAM204A FAM20A FAM227B FAM76A FAM89A FANCC FARSB FBXL7 FBXO42 FBXO9 FCF1 FDX1 FEM1A FGD6 FGFR1OP2 FHIP2A FLOT2 FN1 FNDC3B FOSL1 FOXK2 FOXP1 FOXP2 FOXP4 FURIN FUT2 FUT8 GAB1 GABBR2 GAS2L3 GATAD2A GATB GBE1 GCH1 GCLC GET3 GINS1 GINS3 GLIPR1 GLIS2 GLUL GMNN GNAI2 GNB1 GNG4 GNL3L GNPDA1 GOLGA1 GOSR2 GPALPP1 GPATCH2 GPATCH2L GPC3 GPR180 GPR183 GPSM2 GRIN2D GRK3 GRN GRSF1 GRWD1 GSPT2 GTF2F1 GXYLT1 GYG2 HACD1 HACL2 HASPIN HBP1 HCFC2 HDLBP HEATR1 HEBP1 HECTD4 HERC4 HES1 HEY1 HFE HGH1 HIP1R HIRA HLA-DRB1 HMGN4 HMMR HNF4A HNRNPD HNRNPLL HPS3 HPS4 HRH4 HSBP1 HSPA1B HYCC2 ICAM1 IGF1 IGSF3 IKZF4 IL20RB IL4R IMPDH1 ING3 INO80C INTS6 IRF2BP2 IRF2BPL ITFG2 ITGA5 ITPRID1 ITPRID2 JADE2 JPT1 KANSL1 KATNBL1 KCNC3 KCNC4 KCNH2 KIAA0930 KIAA1958 KIF5A KIFC1 KIT KLHL23 KLHL8 KPNA1 KRT2 LAMP2 LARS1 LCLAT1 LDLRAP1 LEF1 LEMD2 LEPR LETM2 LGALS8 LHX4 LIMA1 LLPH LMBR1L LMNB1 LPGAT1 LRCH3 LRRC40 LRRC41 LRRC49 LRRC8C LRRC8D LRRC8E LRRFIP2 LTBR LUC7L2 LUZP1 MACF1 MAD2L2 MAF1 MAGT1 MAML2 MAP1B MAP2K1 MAP3K4 MAP4 MAP4K4 MAP7 MAPK1IP1L MAPK8 MARCHF8 MASP1 MBD6 MCM3 MCTP2 MDM4 MED13L MED14 MED16 MEPCE MESD METTL1 METTL13 MEX3A MEX3C MEX3D MFAP5 MGAT2 MICAL3 MID2 MIER2 MIGA1 MINK1 MKI67 MLLT1 MOB3A MORC4 MOSMO MOV10 MPV17L2 MPZL1 MRC2 MRPS2 MSANTD2 MSL2 MTCL2 MTMR2 MTMR9 MTRF1L MTSS2 MUC1 MXRA8 MYADM MYB MYBL2 MYCBP2 MYH9 MYO19 MYO1C MYPOP MYRF MYSM1 NAA11 NADSYN1 NAGPA NAMPT NAPEPLD NASP NCOA1 NDFIP2 NEK3 NF2 NFIC NFIL3 NFRKB NFYC NGLY1 NHLRC3 NIBAN2 NKTR NMNAT2 NOCT NOL10 NOTCH1 NPIPB3 NQO1 NR3C1 NRF1 NRIP3 NSD3 NSF NSG1 NSUN4 NUP210 NUP214 NUP50 NUP98 NXPE1 OGFOD2 OR2W3 ORAI3 OSER1 OTUD3 OTX2 PACS1 PACS2 PAN3 PARD3B PARP16 PARP6 PATZ1 PAX9 PBK PBLD PCBD2 PCDHGA4 PCED1B PCGF2 PCM1 PCSK9 PCYOX1 PDCD4 PDE12 PDE4A PDE4DIP PDPR PDRG1 PDXDC1 PDXK PEA15 PER2 PFKFB3 PGAP2 PGAP4 PGPEP1 PHACTR4 PHAX PHB1 PHF19 PHF2 PHF20L1 PHF21A PHKA1 PHLDA1 PIAS2 PIGF PIK3CA PIK3R1 PIKFYVE PIN4 PIP4K2A PIP5K1A PKD1 PLCG1 PLEKHA2 PLOD1 PLXNC1 PMF1 PNPLA6 POFUT3 POFUT4 POLA2 POLR1E POLR2A POLR2C POPDC1 POU2F1 PPIG PPM1E PPM1H PPP1R11 PPP1R21 PPP3CC PPP3R1 PPP6C PPP6R3 PRDM2 PRLR PRPF4 PRR11 PRR16 PRTFDC1 PSMD5 PSMD7 PTHLH PTK7 PTPRR PXT1 QDPR RAB11B RAB11FIP5 RAB22A RAB29 RAB40A RABIF RAD50 RAD54L RALA RANBP1 RAPGEF2 RARB RB1CC1 RBBP9 RBM14 RBM22 RBM3 RBM33 RBM47 RBMS1 RC3H1 RCAN1 RDH11 REEP5 REPS2 RETREG1 REXO2 RFPL3 RFTN1 RGS8 RHEB RHEBL1 RHNO1 RIOK2 RNASEH1 RNASEH2B RNF182 RNF44 RNGTT RPAP1 RPF1 RPIA RPL27A RPP25 RPS15A RPS27 RPUSD4 RRAGC RRP1 RRP1B RSF1 RTL6 RTL8A RTL8C RUFY2 RUFY3 SACK1A SAR1A SATB2 SBF2 SCAPER SDC4 SEC61A2 SEMA4B SEMA4C SEMA4G SENP6 SEPTIN11 SEPTIN6 SETD3 SFMBT2 SFN SFT2D1 SFT2D2 SGPL1 SGPP1 SH3GL1 SH3YL1 SIRT1 SKI SLC27A4 SLC29A1 SLC30A8 SLC33A1 SLC35E1 SLC35G1 SLC36A1 SLC39A14 SLC40A1 SLC45A4 SLC48A1 SLC5A3 SLC71A2 SLC7A1 SMAD3 SMAD4 SMG7 SMOX SMU1 SNX12 SNX14 SNX24 SNX5 SOCS2 SOHLH2 SORBS1 SOS2 SP1 SP6 SPCS2 SPEM1 SPG21 SPG7 SPIN2B SPIN3 SPRYD7 SPTBN2 SPTLC2 SREBF2 SRGAP2 SRGAP2C SRR SRRD SSBP1 SSR3 ST3GAL4 ST7 STAR STARD9 STAT5B STING1 STK25 STK38 STK38L STK4 STRA6 STX3 SURF4 SUV39H1 SVIL SYNCRIP SYNJ2 SYT6 SZRD1 TAB2 TACR1 TAF3 TAF4B TAF5 TANC1 TARDBP TAS2R14 TAS2R45 TASOR2 TAX1BP1 TBC1D13 TBL1XR1 TBL2 TCF3 TCF7 TCF7L2 TET1 TFDP2 TFIP11 TGDS TGFBRAP1 TGIF2 THAP12 TIAL1 TICRR TIPE1 TLE6 TLK1 TLR1 TMED8 TMEFF1 TMEM109 TMEM126B TMEM140 TMEM184B TMEM185A TMEM243 TMEM43 TMEM97 TMSB10 TNFRSF12A TNFRSF1A TNPO1 TNRC18 TNXB TOM1L1 TOR1A TP73 TPTE TRAF5 TRAM2 TRD TRDN TRIB1 TRIB2 TRIB3 TRIM14 TRMT2B TRNP1 TSC1 TSEN15 TSHZ3 TSN TSPAN31 TSPYL2 TTC19 TTC28 TTC7A TTLL3 TUBB1 U2AF1 UBE2G2 UBE2I UBE2K UBE3B UBN2 UBP1 UBR5 UBXN10 UBXN2B UGGT1 UGT8 UNG URB1 URI1 USF2 USP12 USP3 USP31 USP34 USP9X UVSSA VAMP1 VAMP2 VAV2 VBP1 VGLL1 VILL VIM VMP1 VPS37B VTI1B VWA3B WDPCP WDR27 WDR37 WDR4 WDR62 WDR74 WDR76 WIPI2 WNK1 WWOX XPO5 YTHDC1 YWHAZ ZC3H12C ZC3H13 ZC3H7B ZCCHC14 ZDHHC11 ZDHHC3 ZFP36L2 ZFPL1 ZFYVE16 ZKSCAN8 ZMYM2 ZMYND11 ZNF124 ZNF142 ZNF182 ZNF207 ZNF226 ZNF275 ZNF280C ZNF281 ZNF282 ZNF311 ZNF33A ZNF354A ZNF354B ZNF395 ZNF500 ZNF519 ZNF586 ZNF638 ZNF652 ZNF653 ZNF681 ZNF711 ZNF785 ZNF83 ZNF830 ZNF875 ZNG1E ZNRF3 ZXDB ZZZ3
Column: pgen.1002363.s006.xls-K562_Down-regulated_genes-Unnamed_2

Paper: PMC3213160 (part 2 of 2)
